Paper: PMC3706849
Source: Rummagene, which extracts columns of genes from supplementary tables. Genes are given as human symbols even where the study used another organism, and not in the table's order.

Column: gm461.nxml--Gene
Caption: their true genotypes when compared to the lower, but more uniform WGS coverage (Table **4**)  Variant call comparison across all platforms for variants mentioned throughout the textABCD1IGHMPB2GLB1ABCA4NHLRC1SH3TC2
Genes (5): ABCA4, ABCD1, GLB1, NHLRC1, SH3TC2
